Paper: PMC7174770
Source: Rummagene, which extracts columns of genes from supplementary tables. Genes are given as human symbols even where the study used another organism, and not in the table's order.

Column: Table_2.CSV--feature
Caption: differentially expressed (DE) genes (ranked on p-value) were CCL5, GZMK, CXCR3, LYAR, and NKG7 (**Supplementary Table S2**)  Click here for additional data file
Genes (199): TMEM8B, DUSP1, YWHAB, SNRPD2, EEF1G, CD74, ARID5B, EGR1, HLA-A, MT2A, JUN, PTPRC, TTC39C, CD52, EEF1D, PFDN5, ICA1L, HLA-B, PPP1R15A, FAU, IL32, FANK1, ACTB, FOSB, CD99, CDKN1A, B2M, YPEL5, HLA-DPA1, PTP4A1, GEN1, SMCHD1, EZR, HLA-DPB1, CISH, TMEM217, HLA-E, DUSP2, RGS16, FAM171A1, LRRC27, DNAJB1, ENC1, ARL4C, SRGN, SPRY1, NFKBIA, N4BP3, VIM, ANXA2, NCF4, CTSW, PRDM1, DUSP4, PIK3R1, NACA, CREM, TPT1, APOBEC3H, LYAR, AIF1, TGFB1, ETS1, DDX5, USP44, S100A11, PMAIP1, TMA7, TMSB10, CSRNP2, TUBB4B, GIMAP7, GAPDH, CCDC7, TTN, EEF1B2, H1-4, IDI1, GZMK, BTG2, CLDND1, ZFP36L2, SAT1, ANXA1, TIMP1, PFN1, BACH1, WDR74, SESN3, TRIM74, TNFRSF18, TIPARP, PAG1, OCRL, UTRN, EIF3A, F2R, PIM3, GNLY, HOPX, ZFP36, PPP1R10, NKG7, SQSTM1, CCL5, S100A10, FOS, UBC, NPR2, UBA52, EIF1, IFNG, KLF6, DDX21, RACK1, ZNF528, TNNC1, ID2, ZFYVE28, IFITM1, ARPC1B, AUTS2, GZMA, ID3, GZMH, NSMCE3, TNFRSF4, AHNAK, TMEM107, EIF3E, S100A4, CSRNP1, CCR4, IL12RB2, KLRB1, USP31, SYNE2, TYMS, SMAD7, CLIC1, EIF4G2, MYO1F, KLF10, TBX21, FCRL3, SH3BGRL3, LGALS1, PLEKHF1, COTL1, C12orf75, SLC2A3, HLA-C, HLA-DRB1, STAM, FTL, SGMS1, LYPD3, BTG1, JUNB, BHLHE40, FCER1G, TENT5C, NR4A2, HSP90AA1, ITGB1, NBEAL1, C12orf57, SOX4, TTC12, H3-3B, CST7, PRB3, ZNF331, RGS1, CXCR3, TAMALIN, PTCH2, LCP1, BTF3, SAMSN1, IER5, EMP3, EEF1A1, TOMM7, CHMP1B, S100A6, LGALS3, RGCC, TMEM237, SGSM1, CCR6, COMMD6, IER2, RNF166, FTH1, SELENOK, TIGIT, STOM, TNFAIP3

Column: Table_3.CSV--feature
Caption: phenotype to C06 within expanded CB and APB Treg (C08, Supplementary Figure S2, and **Supplementary Table S3**)  Click here for additional data file
Genes (313): KIF23, THEMIS, GADD45G, ITGB7, PLAT, E2F1, FLT3LG, CENPF, PRC1, BTG1, CDKN2B, IL1R2, TMPO, HNRNPAB, H2AZ1, PSMA7, CD40LG, CYBA, TUBB, TMSB10, ASF1B, PCNA, GZMA, ATP5F1E, UBE2T, SH3BGRL3, RFC4, TOP2A, SRSF2, TCF19, H4C3, NACA, GPR25, FABP5, PROK2, ANXA1, TROAP, KIF2C, CDCA7, HLA-A, CHAF1A, ITGA1, MCM2, RAD21, MSH6, HMGB2, UBE2C, SPOCK2, CTSC, SELPLG, UBC, YBX1, MYBL2, MT1E, KRT10, NUSAP1, SLC7A5, BIRC5, CYSLTR1, HMGN2, NTRK2, LSM4, CDK1, FTL, SUN2, H2AC13, HMGB3, CDKN3, CHDH, MCM4, CENPM, TMA7, TXN, FEN1, COX7C, MCM6, GAPDH, H2AC14, LMNA, GSTK1, S100A4, SRSF7, TUBA1B, H2AC16, LAG3, TPX2, HMGA1, CD69, CENPW, PBXIP1, PSME2, UNG, HLA-E, CDC45, EBI3, CYP1B1, DTYMK, EEF1A1, H3C4, ZNRF1, CD37, SNRPD2, RNF167, SAMSN1, ANLN, H2AZ2, F2R, LAPTM5, C12orf75, FOXM1, UQCRH, FLNA, HSP90AA1, CD3G, CDCA2, ANKRD35, FXYD5, EEF2, IFNG, ACTG1, LAT, MKI67, SAMHD1, CHCHD2, GZMB, SNRPD1, LIME1, RCC1, PLAAT3, PTPRCAP, CTNNAL1, PTMA, SMC4, CCNA2, SPC25, FAM111B, FTH1, CDC6, UBE2S, TUBB4B, DUT, CENPU, NUCKS1, S100A10, KNL1, CORO1A, PAQR4, PPIA, B2M, S100A11, GINS2, ITM2B, HNRNPA2B1, ZBED2, AK4, MCM10, COX8A, CENPA, TMSB4X, FAU, CD99, CCR6, CD300A, CFL1, PHF19, MSC, CDT1, DCTPP1, CDC25B, PPARG, PTPRC, WDR76, KIFC1, ARPC1B, MIF, LRRFIP1, H2AX, EIF5A, CTSL, CKAP2L, IL10RA, SIVA1, ASPM, ATAD2, PLK1, IL17RB, ZEB2, MACF1, AQP3, MOSPD3, H3C3, RANBP1, ATP5MG, EVL, YPEL3, TK1, RRM2, H3C2, CALM1, NDUFV2, PFN1, SYNE2, S100A6, KLF2, SERF2, DTL, COX6A1, COX7A2, HLA-B, MCM5, IL2RG, CDCA8, PGAM1, PDCD1, CD27, LIMD2, TIMP1, TPM4, RORC, HLA-C, SNRPB, IQGAP2, CCNE2, PFDN5, HMGB1, NASP, CDCA5, JPT1, RMI2, S1PR4, COTL1, CSF2, PCLAF, ZMYND19, CHAF1B, RNF213, EEF1B2, TSHZ2, VAMP5, MCM7, ID2, CNN2, DDX17, NCAPG, HOPX, DBI, DNMT1, SAMD3, HELLS, ARPC2, VIM, DEK, GPR183, KLRB1, BIN2, SLBP, MCM3, PTTG1, ZWINT, NME1-NME2, HBEGF, LY6E, TLE5, RACGAP1, MXD3, UBA52, CARD16, CDC20, CD52, INCENP, AURKB, NCAPH, ACTB, GPX4, CCNB1, TNFRSF1B, GABARAP, DOK2, STMN1, CD4, GGCT, BTF3, ARL6IP5, TPI1, NR2C2AP, ANP32B, NUDT1, H1-5, CCNF, ABHD17A, CCNB2, CDCA3, MYL6, COX6B1, GTSE1, MYB, APOD, ARHGDIB, TYMS, SEC11C, GNAI2, RAN, ITGA2, AHNAK, HJURP, RGL4, CLSPN, CDKN2C, KIF11, GMNN, CD6, HMMR, SNRPG

Column: Table_4.CSV--gene
Caption: and cytotoxic mediators such as GZMA, IL-7R, GZMB, GNLY, and IL18RAP (Figure 4A and **Supplementary Table S4**)  Click here for additional data file
Genes (256): CDKN2A, IKZF2, STAT1, KLF2, RASGRP4, SLC26A4, IFNG, TNFRSF9, ARHGAP31, CD80, TMEM192, STK17A, FCER1G, COXFA4L2, IFITM3, CD200R1, PIP5K1B, RCAN2, SLC14A1, NRP2, TTLL7, TUSC3, ICA1, CD33, HES1, EIF2AK2, LRRN3, IL5, FAR2, HLA-DMA, ID3, RAP1GAP2, TTC39C, UST, YPEL2, PRG4, MAP3K8, PLEKHA5, RGS1, PARP9, IER3, KLRB1, AR, NTRK2, CABLES1, TPMT, CCR3, ZNF532, KLF3, ARG2, ZFP36, VAMP4, DNMBP, IL17RB, PTPRB, CLNK, CHI3L2, SOX4, OSBPL10, SLC1A4, PPM1L, BASP1, CTDSPL, ITGA2, CD300A, CACNB2, CYSLTR1, AOAH, TTN, RBMS3, ZBTB38, MAF, BPGM, TIGIT, FUT8, PTGS2, ST7, NREP, APOD, RAPH1, ZC3H12C, NT5E, MX1, GBP1, ATRNL1, GOLIM4, SLC35F3, AQP3, NIPAL2, SULT1B1, GAB1, CDCP1, RYK, FN1, PFKFB4, IFNGR2, H1-0, ANK3, IGF2BP3, CD274, P4HA2, DOCK5, XCL2, ASPH, VSIG1, CLEC2B, SAMD3, PLN, IL1R1, LGALS3, CD79A, MXI1, C1orf21, TRIO, PLA2G4A, FAM111B, IFI44L, CREB3L3, FRY, PAK3, IL21, LSR, SPP1, GNLY, IL6R, SETBP1, IL18BP, S100Z, HERC5, KIT, DNAJC5B, PTGER3, PMCH, RNF157, CYBRD1, UGGT2, RGS2, CRLF2, CD9, ITGAM, AHI1, MERTK, HPSE, CD180, CASK, FILIP1L, GUCY1B1, IL1R2, CYP1B1, PLAAT3, XCL1, ANXA1, CHRNA6, HPGD, FLT1, GCSAM, GAB3, LPCAT2, TNFSF4, SELL, ID2, SFMBT2, THEMIS, NELL2, PKD2, DSG2, FOXP3, SLCO4C1, BCAT1, SRD5A3, FCRL3, NDNF, CD83, SLC12A8, PTPN3, SLC37A2, ATP9A, ITGA5, CD68, STAP1, IL7R, PHC1, MACC1, JCHAIN, GBP4, CST7, CCL20, GNG4, KIF21A, TMT1A, HMSD, ITM2C, FKBP5, RASGRF2, TSHZ2, CCR4, CXCL8, CCRL2, ADGRG1, TBXAS1, LGMN, PIK3R3, DST, CCDC50, GPR55, GZMB, LRRC32, TOX, GRAMD1B, MYBL1, CCR8, LMO4, FAM3C, MS4A6A, ROBO1, PTPRK, SHC4, RHOB, PON2, CCNI2, CD86, CCL4L2, DDX60, CCDC141, CA6, DAPK1, PLEKHA1, CNN3, TMEM200A, ZDHHC23, GZMA, CCL5, USP18, BAZ2B, MCOLN2, OLAH, IL22, TFPI, CSF2, HPGDS, CD40LG, FARP1, MGAT4A, PKD1L3, IL1A, TP63, ENPP2, PALLD, CPE, SYTL2, TENT5C, IGFBP2, EPHA4, HOMER2, PTPN13, MTCL3

Column: Table_1.XLSX-Sheet1-Marker
Caption: and intracellular markers to assess differentiation and effector markers, chemokine receptors and activation status (**Supplementary Table S1**)  Click here for additional data file
Genes (34): NT5E, CD28, ENTPD1, ICAM1, CX3CR1, CD34, FUT4, IL17A, CD27, IL10, TNFRSF18, IL2, TIGIT, IGF1R, CD4, LCK, CD226, FOXP3, FOXO1, CCR7, CCR6, PDCD1, CCR4, CD8A, CD38, LAG3, IFNG, CXCR3, CTLA4, FASLG, FAS, IL7R, SELL, SLC2A1
